Gene lists read by software from the paper's tables and supplementary files (Rummagene). Names were converted to human gene symbols, whatever the organism studied; row order is not kept.

Genes (20): ALDH16A1 ALDH18A1 ALDH1A1 ALDH1A2 ALDH1A3 ALDH1B1 ALDH1L1 ALDH1L2 ALDH2 ALDH3A1 ALDH3A2 ALDH3B1 ALDH3B2 ALDH4A1 ALDH5A1 ALDH6A1 ALDH7A1 ALDH8A1 ALDH9A1 GAPDH
Column: 10565_2018_9444_MOESM1_ESM.docx-2-Genes
Caption: C termini. Primers used to clone the overexpressing vectors are listed in supplementary Table **S1**  Supplementary data for this study is available in Cell Biology and Toxicology online. Materials mentioned in this manuscript are available from the corresponding author upon a reasonable request. (DOCX 2519.04 kb)

Paper: PMC6424948
